Gene lists read by software from the paper's tables and supplementary files (Rummagene). Names were converted to human gene symbols, whatever the organism studied; row order is not kept.

Genes (5): ST7, SDCBP, MMP11, CD82, CRYBG1
Column: parasite-29-30.nxml--Subtype
Caption: was evaluated by NGS, which detected subtypes in 69 samples (69/83; Tables 1 and **4**)  Comparison of Blastocystis subtype data in a set of 83 qPCR-positive samples obtained by Sanger sequencing (results obtained in previous study Lhotská et al., 2020) and next-generation sequencing (NGS)ST1ST3–ST7ST4ST2ST5ST6ST1 + ST3

Genes (6): MMP11, ST7, SDCBP, CRYBG1, DENND2B, CD82
Column: parasite-29-30.nxml--Sample_No_1; parasite-29-30.nxml--Unnamed_4

Paper: PMC9153396
